Paper: PMC4524386
Source: Rummagene, which extracts columns of genes from supplementary tables. Genes are given as human symbols even where the study used another organism, and not in the table's order.

Column: cmar-7-225.nxml--Genes
Caption: of 127 SMGs made the list of genes mutated in >5% of all cancers (**Table 1**)  Significantly mutated genes in >5% of all cancer and each cancer typeTP53PIK3CAPTENAPCVHLKRASMLL3MLL2ARID1APBRM1
Genes (9): ARID1A, TP53, VHL, APC, PIK3CA, KMT2C, PTEN, PBRM1, KRAS
